Source: Rummagene, which extracts columns of genes from supplementary tables. Genes are given as human symbols even where the study used another organism, and not in the table's order.

Genes (6): COL1A1 FOS JUN MCL1 NFKBIA HSPB1
Column: pai-7-1-s05.xls-C12_IL-6-2000-2021_QIAGEN_All_rights_reserved
Caption: gene expression profiles that provided the basis for key pathway rankings are presented as **Supplemental material 5**  Supplemental material 5. Key genes that determine the canonical pathway assignments

Genes (5): NFKBIA PTGS2 FOS JUN HSP90AA1
Column: pai-7-1-s05.xls-C12_PPAR-2000-2021_QIAGEN_All_rights_reserved

Genes (16): CLDN6 MMP9 CLDN4 MMP2 F11R RDX CTNND1 ACTC1 CLDN7 RHOA CYBA ACTG1 MYL6 ITGA4 CDC42 CXCR4
Column: pai-7-1-s05.xls-C14_Leucocyte_extravasation-2000-2021_QIAGEN_All_rights_reserved

Genes (20): ARPC1A ACTG1 ARPC4 MYL12A PAK2 MYL11 RDX MYL1 MYL6 ARPC3 ACTC1 RHOA ITGA4 ARHGDIB ARPC2 RHOC ARPC5 GNB1 CDH1 CDC42
Column: pai-7-1-s05.xls-C14_Rho_GDI-2000-2021_QIAGEN_All_rights_reserved

Genes (10): ARPC1B PAK1 ARPC1A CDC42 ARPC2 ACTC1 ARPC4 ARPC3 ACTG1 EZR
Column: pai-7-1-s05.xls-C18_Fcgamma-2000-2021_QIAGEN_All_rights_reserved

Genes (8): COL1A2 RAP1B B2M CDC42 COL1A1 HLA-A HSPA1L PAK1
Column: pai-7-1-s05.xls-C18_NK_cell-2000-2021_QIAGEN_All_rights_reserved

Genes (23): EIF1 PTBP1 HSPA5 RPS6 EIF2S2 RPL3 ATF3 RPL10A RPS2 PPP1CA RPS4X RPS13 RPL12 PABPC1 RPLP2 RAP1B MYC EIF5 RPL14 RPL18 EIF4A1 ACTC1 RPL18A
Column: pai-7-1-s05.xls-C29_EIF2-2000-2021_QIAGEN_All_rights_reserved

Genes (16): SYK CDC42 ARPC5 PRKCB ARF6 PLCG1 NCF1 RAC2 ACTG1 ACTR2 ARPC1B LCP2 ACTC1 ARPC3 ARPC2 ARPC4
Column: pai-7-1-s05.xls-C29_Fc_Gamma-2000-2021_QIAGEN_All_rights_reserved

Genes (5): PTGS2 RBP4 ARG2 APOD MMP9
Column: pai-7-1-s05.xls-C12_LXR-2000-2021_QIAGEN_All_rights_reserved

Paper: PMC8843076
